Paper: PMC8188031
Source: Rummagene, which extracts columns of genes from supplementary tables. Genes are given as human symbols even where the study used another organism, and not in the table's order.

Column: 1349-7235-60-1601.nxml--Locus
Caption: antigen (HLA) as DRB1*15:01 and DRB1*15:02, which are common in Japanese patients with AA (**Table**)  Human Leukocyte Antigen Haplotype (HLA) of the PatientHLA-AHLA-BHLA-CHLA-DRB1HLA-DQB1HLA-DPB1
Genes (6): HLA-B HLA-DPB1 HLA-A HLA-DQB1 HLA-C HLA-DRB1
